Paper: PMC9162257
Source: Rummagene, which extracts columns of genes from supplementary tables. Genes are given as human symbols even where the study used another organism, and not in the table's order.

Column: IJEM-26-79.nxml--Gene_symbol
Caption: (54%) with pathogenic/likely pathogenic variants (EIF2AK3-2, one each for INS, PDX 1, IL2RA, FOXP3) [**Table 2**]  ACMG 2015 based classification of the variants identified in the studyHADHZFP57WFS1INSEIF2AK3FOXP3PDX1
Genes (7): EIF2AK3, ZFP57, WFS1, PDX1, FOXP3, INS, HADH
